Paper: PMC11992475
Source: Rummagene, which extracts columns of genes from supplementary tables. Genes are given as human symbols even where the study used another organism, and not in the table's order.

Column: ijn-20-4257.nxml-Table_3-Protein_Alteration
Genes (84): AARS2, ACTN4, ARPC2, ARPC3, ASPRV1, ATP5F1A, CAPG, CASP14, CASP9, CCT4, CDC37, CDC42, CNDP2, COL12A1, COMT, CRABP2, CSTB, DSC1, EEF1G, ENO1, FABP5, FLG2, FLNB, GAPDH, HNRNPA1, HNRNPH1, HSD17B12, HSP90B1, IDI1, INPP4A, IVL, KRT18, KRT6B, LAMP1, LDHA, LUM, LY6D, MIF, MMP10, NAMPT, NME1, P4HB, PARD3, PDIA3, PGK1, PI3, PLEC, PLS3, PPIA, PSMA2, PSMB2, PSMB3, PSMC5, PSMD3, PYCARD, PYGB, RAB25, RARS1, RPL13A, RPL19, RPL23, RPLP1, RPS11, RPS25, RPS6, S100A11, S100A7, S100P, SBSN, SERPINB1, SERPINB3, SERPINB7, SPRR1A, STOML2, TAGLN2, TKT, TMED2, TMEM63A, TPM3, TUBA1B, USP4, USP5, VAT1, VDAC2

Column: ijn-20-4257.nxml-Table_4-Protein_Alteration
Genes (36): ACTG1, ACTR2, ANXA5, ARPC2, CALML5, CAP1, CDC42, CTSC, DSP, HAL, INPP4A, IVL, KRT14, KRT16, KRT17, KRT5, KRT6A, KRT6C, MSN, MYH9, PNP, PSMA7, PSMB3, PYGB, RAB7A, RARS1, RPS26, S100A11, S100A8, SFN, STOML2, SURF4, TPM4, VDAC2, YWHAQ, YWHAZ

Column: ijn-20-4257.nxml-Table_5-Protein_Alteration
Genes (30): ACTG1, ANXA1, ANXA2, CALML5, CSTB, FLG, HSPB1, IVL, KLK7, KRT14, KRT16, KRT17, KRT5, KRT6A, KRT8, KRT80, LMNA, MYH9, NCCRP1, PEBP1, PSMD3, RAB5C, RARS1, RPL22, S100A11, S100A7, S100A8, TPM4, TUBA4A, USP4
